Paper: PMC7582480
Gene lists read by software from the paper's tables and supplementary files (Rummagene). Names were converted to human gene symbols, whatever the organism studied; row order is not kept.

Column: ijms-21-07278.nxml--Abbreviation
Caption: the levels of the proteins in the immunoprecipitation, suggesting a reduction in protein O-GlcNAcylation (**Table 1**)  Summary of top 10 mitochondrial proteins identified in proteomics experimentHADHASLC25A3CHCHD3ATP5F1AIMMTHADHBNDUFS1UQCRC2MRPL34SUCLG2
Genes (10): HADHA, HADHB, UQCRC2, MRPL34, SLC25A3, IMMT, SUCLG2, ATP5F1A, NDUFS1, CHCHD3
